Paper: PMC10943581 (part 4 of 4)
Gene lists read by software from the paper's tables and supplementary files (Rummagene). Names were converted to human gene symbols, whatever the organism studied; row order is not kept.

Column: mmc7.xlsx-Table_S6-Unnamed_42
Genes (39): AHSP MNDA MAP3K5 PPME1 MESD CDC37 SNAP23 PLPBP CASP2 CRKL PPP1R2 STK11 DAB2 ARHGEF12 CORO1A TMSB10 VPS53 HBEGF PPIB LAT2 TBCB CDKN2D FYB1 EPCAM CXCL3 METAP2 INPPL1 TGFBR2 NCK2 PDLIM7 STX4 IRAG2 ANXA4 VTA1 LYN SRP14 EIF4EBP1 TRIAP1 MPIG6B

Column: mmc7.xlsx-Table_S6-Unnamed_83
Genes (612): MAP4K5 APP SERPINB6 CA2 CHMP1A FCRL2 AIFM1 IGF2R MSR1 APRT CPA1 CRADD CDH3 F7 MEPE EDAR CTSZ NCF2 TGFBR2 LY96 PTPRM SIRT2 OMD HSPB1 CEP43 KLK10 KITLG HEXIM1 BCR CRIM1 CD83 EPHB4 PLXNB2 GP1BA SPINK1 CASP10 SSC4D CD93 OSM BIRC2 MIA SCG3 FOLR3 ADA2 ADGRE2 CR2 SUSD1 SH2B3 ENPP7 CXCL6 IGFBP6 TGFBI OLR1 CASP3 SFTPA2 MSRA CCL18 FCAR PMVK KIFBP LCN2 KYNU CPB1 PRTFDC1 ADAM23 TNC GFER LAG3 HYOU1 TNFRSF4 CNDP1 KYAT1 TACC3 RELT BCL2L11 CLSTN2 FAM3B PSMD9 CXCL5 NPY DCTN1 PAEP FLT1 NUB1 ERBB2 TNFRSF8 TNFRSF1A SCARF2 KLK8 HSD11B1 DAPP1 CD200 COLEC12 DDR1 CD84 ATXN10 CTRC CEP20 NMNAT1 ANG DLK1 EBAG9 EPHA1 CNTNAP2 MAX SCG2 GMPR GYS1 TBCB SNAP29 GGT1 CCL3 AHCY DBNL EFNA1 CDH17 CD5 HGF CDCP1 ADM CREG1 NFASC BCAM CXCL17 GAL LAT LAYN EGF MOG MPO CEACAM8 CD302 F2R CDH6 USP8 CSF1 ERBIN CD2AP FCER2 CDKN2D CD160 ANXA3 DKK4 STAMBP ROR1 TCL1A FCRL5 FUT8 C1QTNF1 CA13 DOK2 MMP8 BSG CTSO RARRES2 BLVRB CNTN5 ARHGAP25 ANGPT1 SELP NRCAM NUDT5 ATG4A PLA2G1B CC2D1A CCL17 ENG PDCD1 FGF2 MYOC FOXO1 DNAJB1 SUGT1 AGRN RWDD1 DKK1 PRTN3 HPCAL1 NOTCH3 ACOX1 SNX9 LXN MEGF10 AZU1 TMSB10 SOST CD244 HS6ST1 CCN3 ADAM22 CD6 CLIP2 SORT1 SKAP2 ACAA1 CD48 MPI FURIN HSPA1A LAMA4 IPCEF1 CD59 AHSP KLRD1 MED18 SNAP23 CORO1A DCXR THY1 COL6A3 CLPS EPHB6 KLRB1 CCL25 NFATC1 ALCAM HMBS CXCL1 CDH5 CRTAM TNFSF12 DPP7 CD40 CXCL16 S100A12 PDCD5 SCARA5 PPP1R12A NT5C3A TDRKH CKAP4 HAGH LTA FLT4 GZMB ESAM DCBLD2 PFKFB2 FXN DLL1 NECTIN4 ITGB1BP2 SLAMF7 COX5B SDC4 CCL2 BPIFB1 BMP6 CCN2 AKT1S1 EREG CXADR RGMB COMP TNFRSF11A DPP4 GLB1 L1CAM CD99 ADAMTS8 ADH4 GOLM2 ICAM1 CNST ITGA5 ALDH1A1 FCGR2B KIRREL2 NELL2 FABP5 REG1A MAP2K6 IL19 PTPN1 DSC2 FST CD63 ANXA11 GALNT10 IL1R2 PTPRF CD58 IL5RA BCAN LACTB2 MZB1 AMBP SPINT2 GZMH ARSA PPP1R2 CD34 GLRX CTSD CD69 CCL14 LRP11 LHPP HSPG2 CALCOCO1 PLXNA4 IL1R1 FXYD5 OSCAR GUCA2A COL1A1 CCL5 HCLS1 ENO2 JAM2 ITGA6 CTRB1 PLA2G4A IGFBP1 SEMA4D SERPINB1 EGFR PECAM1 SMPD1 PARK7 GP6 NADK GZMA F3 AOC3 GPC1 DRG2 CTF1 LGMN ACE2 ERBB4 SERPINE1 PVALB NSFL1C DAB2 MANSC1 SEZ6L BANK1 GAS6 TNFRSF13B BLMH RSPO1 CD4 CDH1 ERBB3 VEGFC SAMD9L CRKL APEX1 SPARC ITGA11 CCL28 DIABLO FAM3C PDGFA LEPR EGLN1 LBR CHAC2 KDR ADAMTS15 CNTN2 CCL11 CPPED1 FGFR2 MPHOSPH8 DAG1 DKK3 FSTL3 ARHGAP1 CXCL11 BAX EIF4G1 PILRB FGF21 MEGF9 C4BPB LAT2 AARSD1 CA5A CDKN1A TIMP3 CA3 PIK3IP1 ATOX1 FLI1 MLN CDSN LDLR LTBP2 CD55 ICA1 GSTA1 DNPH1 ASGR1 PDGFB EPO PTPRN2 QDPR AXL CD27 PLA2G15 CRACR2A NUCB2 CLEC14A IL18BP FHIT TNF CST3 C2 APBB1IP F11R QPCT PCDH17 CD300LG CHI3L1 CHGB CGREF1 MGLL CD209 COMT ITIH3 APOM CCL15 PSRC1 CA6 PILRA PKLR STIP1 CX3CL1 GP2 CST6 CCN1 CEP85 GNLY CXCL10 CIAPIN1 CD163 CLEC4G HPGDS CLMP LGALS8 IL2RA CASP8 FABP2 LTBR FCRL1 ICAM2 FOLR2 MIF MESD ITGB1 MME PLAU VASH1 MCFD2 ENO1 CA9 PPCDC GLO1 CRELD2 CA1 CPXM1 FABP1 NPDC1 PODXL2 ANPEP REG1B CD276 LGALS4 LY6D TFF1 GFRA1 CELA3A METAP2 ALPP FBP1 BST2 ABHD14B FCGR2A FCRL6 MCAM GRAP2 KLK6 IMPA1 CNTN3 CDC27 SPINK5 LAIR1 CTSC PDGFC MMP9 CD200R1 EFNA4 AXIN1 CD74 EFEMP1 ICAM3 DNMBP TNFRSF13C CNTN1 FKBP1B ENPP2 CPM CD300E CPA2 FLT3 SPRY2 SCAMP3 IRAK4 ATP5IF1 MANF LYN AGXT GSTA3 DARS1 HBQ1 SCARF1 IQGAP2 CD164 NAAA S100A4 RHOC DBI CCDC80 ANGPTL3 TNFRSF11B BIN2 NBL1 DFFA CD40LG NOTCH1 TBCC CST7 CD22 MATN2 IFNGR1 HNMT DSG4 CD79B IL16 RETN TBC1D23 NID1 CD274 CCL13 FGF19 IL1RN KLK11 HBEGF CD46 FYB1 NECTIN2 STK4 PDLIM7 DPP6 LAMP3 CARHSP1 FIS1 METAP1D CD109 PON2 CD300C PRKAR1A FKBP5 CCN5 ADGRG2 CLEC4D AKR1B1 ADGRE5 LGALS9 MAD1L1 ROBO2 BTN2A1 HAVCR2 CD38 DNAJA2 MMP1 DECR1 RGMA MITD1 IL6ST SIGLEC1 CLEC1A MPIG6B IL15 RRM2B CTSF ARSB ART3 MSTN CLEC1B FADD CA4 PEAR1 PIK3AP1 LSP1 PCDH1 ELOA CXCL3 MAVS KAZALD1 ARG1 RILP B4GALT1 DSG3 INPP1 ACVRL1 FLRT2 CNPY4 TRAF2 ITGAM

Column: mmc7.xlsx-Table_S6-Unnamed_89
Genes (603): TFF1 FOXO1 CD300LD C1GALT1 NBL1 TDRKH NID1 ZNF69 CELSR2 CD163 FPR3 PLTP LUC7L GCKR PDCD5 HIBCH HAVCR2 TENT5A IL2RA ACKR2 KLK6 KLRD1 SCARA5 LIPC ALDH1A2 LSP1 DOK7 STAB1 IL19 CTSC COLEC10 TXNL4B CGREF1 PILRA SFTPA2 CST3 CLEC4E SETD2 MPO MYOC SYN3 CA3 FLI1 MCCC1 CCR3 ELL ALDH1A1 CDKN1A DAPP1 DPP4 CD300LG EPHB6 ITGA4 SSBP3 NFKBIL1 ST3GAL1 RREB1 COLEC12 FHIT FCRL5 HABP2 ARHGAP25 EDEM3 MFSD12 HLA-DQA1 SRGN SLC36A1 BLMH PRPSAP1 CBFA2T3 WDCP ASGR1 MAMSTR ROR1 TNFRSF4 CD27 CA6 GRK5 M6PR SPDYC S100A3 EPO ANXA11 SLC17A2 PLEC ADA2 DNPH1 ITGA11 TNFRSF1A HBB PLAUR PMVK TSPAN33 THAP3 EGF DARS1 RASSF3 LGALS9 KLF2 JMJD1C ENPP7 GALNT2 F7 RWDD1 CC2D1A TNFSF12-TNFSF13 SEMA4B LEPR NRCAM ANG PODXL2 DSE CREG1 CPS1 HNF1A SUFU TNFRSF11A ABO TRIM58 P2RY2 PTPRN2 B4GALT1 CEP43 TMEM8B APBB1IP CCL5 CHD7 ITM2B PLA2G4A ASH1L MOG ITIH3 PON2 TMPRSS6 CD300C LOC102724971 CD302 SPARC ARHGAP30 PIGC FUT9 APOE VSTM1 HLA-DPB1 CD38 TRPS1 JAM3 CD74 EXOC3L4 CLPSL1 HNMT PLAU NFE2 CLDN15 TNFRSF13B CXCL6 EBI3 PRSS1 ATP13A2 LPP S100A9 TREML2 SERPINE1 CASP8 KLKB1 ZNF521 ZNF675 EFEMP1 SBNO2 CST7 CLEC1B CDH5 HEXIM1 SLC39A8 ART3 ENPP2 FCRL2 HLA-B ARHGEF3 NSFL1C LMAN1 SERPINE2 KLRG1 MGAT5 SHROOM3 NAAA PDIA5 CDCP1 FAP HYOU1 TBL3 ADAM22 FKBP5 ARSA FURIN MRC1 MSR1 MAG PARP11 SMPD1 ZFPM1 GALC IKZF1 C4B GP6 IPCEF1 MPHOSPH8 HPCAL1 AGRN CDH3 HGFAC GCSAML HEATR1 MLXIPL COQ9 PINX1 ALCAM FCER2 CST6 GAREM1 LY6D CDC123 BLVRB MGLL SERPINB6 BTN1A1 CPA1 PPCDC PRKAR1B GKN2 BET1L PNLIPRP2 PRTN3 CTRB2 NECTIN4 ESAM LGMN PMM2 CPPED1 ABHD14B KLRB1 VPS11 FXYD5 HLA-DRB5 FBRSL1 ACKR1 UBE2L3 TXNDC11 MCAM BCAM MCFD2 HSF2 NADK PCMT1 CPM CTSD COL6A3 APOH TAOK1 IQGAP2 ITFG1 MMP14 HEMGN CHGB LTA CXCL10 RUNX1 GLB1 C2 VTN SOAT2 HRG PEAR1 ANPEP FCRL6 FOLR3 CLEC4G NPHS1 SORT1 YLPM1 QSER1 PSRC1 SFTPC FLG CXCL1 ENTPD7 SRRM3 LIN54 DNAJC8 TCL1B LYSET PCSK6 FABP1 CIMAP1A FLT4 TBCC DEFA3 GSTA1 GCNT2 PLAGL1 CPB1 BRD3 ITGA2 GCC1 NTN5 ST3GAL4 CCL18 TNFSF8 BCAN PRIMPOL CNTN2 TBC1D23 HLA-DQB1 FCRL1 CUX2 LRRC23 EIF4A3 SDC3 MARK4 CA1 GLO1 RRM2B PPIL6 CRTAM CX3CL1 ADH4 PGAP1 ADAMTS8 CRADD CD160 KNG1 F12 ITIH1 AHCY CHI3L1 CD2AP TM6SF2 CHST13 PARK7 RSPH14 CCL14 CHMP1A LDLRAD2 ORM1 PROCR KLK8 ACVRL1 CFAP251 FAM222B TNF HNRNPM ELL2 KLK11 MMP9 TNFRSF13C METAP1D TYK2 DPP6 COMP DCPS FUT2 IL16 KAZALD1 ZPR1 CNDP1 GOLGB1 HAGH CD109 MEGF10 CCL17 MYL4 CLEC1A MAVS EFNA1 BCKDHA USP7 USP8 AXIN1 CD6 PLCG2 KYNU LAMA5 RUNDC1 PLCL2 LTBR RNPEPL1 CDH17 NCF2 CD84 AQP12B RHOF FGF21 RELT APP CD40 CD276 HLA-DRA LAMA4 ATXN2 ATXN10 FABP5 DPEP1 HLA-DRB1 SPPL3 NUCB2 SH2B3 ZFPM2 CPXM1 LAYN SREBF2 PLXNA4 SDC4 COL6A2 SCAMP3 BIN2 COX5B LILRB5 FADD SAMD9L CTRB1 CD48 CCL13 GRAP2 MRPL28 IMPA1 KYAT1 PUS7L RAB2A ACTG2 ZBTB38 POC1B DHX38 ENG CNTN5 SCD5 HBS1L DENND6A TAB1 CD274 NFASC CLMP SIGLEC5 NLRP12 APEX1 F2R ARG1 GFI1B B4GALNT3 C19orf33 MMP8 RUNX3 ZBTB16 NUB1 TNFSF12 ANXA3 PGAP6 ST3GAL3 AMPD3 RSPO1 STAG3 CXCL5 CD46 EREG HDGFL2 CCN3 RASSF1 FCER1G LAIR1 MS4A7 CPN2 ACOXL ACOX1 WNT2B ABCC6 MEF2C ARSB CDC37L1 XPO7 LPL NCF4 MS4A6A RHOBTB3 TECR CEACAM6 NECTIN2 EDAR ST3GAL6 ATOX1 MFSD6 ASB3 PNPLA3 RARRES2 TCF12 ITIH4 PGAM2 SUSD1 CIITA ARL8A GPANK1 PFKFB2 CELA3B PICK1 RETN GCDH DECR1 DPP7 ENO1 GMPR FCGR2A FADS2 DLG4 BANK1 SLAMF7 PDCD1 EBAG9 REEP3 ACSM6 IL1RN ZDHHC14 MEF2D MUC1 ST6GAL1 ITGA6 SCARF1 CASP10 AZU1 ADAM28 BEND3 GAS6 ITM2C MRPL30 ADAMTS15 HLA-A FGL1 SIRT2 QDPR KDELR2 FCAR PLXNB2 STK4 COPZ1 SERPINA1 CSRNP1 TSPAN14 COMT PLXDC2 CEP20 NXPE3 PRTFDC1 ADAM23 GNPTAB AXL CD79B NFATC1 CTRC SPINK5 NRBF2 CKAP4 ADGRE5 HLA-C GFRA1 BACE2 TJP2 NINL DCXR TTLL12 CLSTN2 SPRY2 ADRB2 MAP4K5 VMP1 MYO1G PIK3AP1 MIA CRELD2 CA5A LHPP RGMA SCG3 CHLSN IGF2R SLFN12L SSC4D ACTN3 RILP AOC3 LTC4S FUT6 SELP MICA MRPS35 TNFRSF11B TTC21A MADD MAD1L1 EPHB4 ACAA1 TACC3 KLRC2 ZMIZ1 FLT3 OCIAD1 KLK10

Column: mmc7.xlsx-Table_S6-Unnamed_93
Genes (646): KIR2DL3 NADK PPP1R2 PPP3R1 SESTD1 LILRA5 MAVS STK4 ITGA5 DECR1 FCRL5 IGFBP6 SUSD2 MANSC1 FABP9 FGF21 TGFBR3 SOST SCARF1 F3 TNFRSF10A TGFB1 ICAM2 DKK1 ASGR1 DSG4 GPR37 TFPI REG1B RWDD1 KITLG DCBLD2 SHMT1 TPMT ERBB3 CCL23 COL4A1 HAVCR2 ELOA CNTN1 GALNT3 RBKS RNASET2 PDCD1 NCF2 PRKAB1 TNFSF13 RETN QDPR TNC RBP5 PRSS8 S100A12 LYN CCL22 TNFRSF11B SCARA5 SELP MSR1 GP1BA CLIP2 OGN SDC1 FETUB TNFRSF1B GLRX CDH5 ITGB2 SH2B3 IL18BP NUDT5 CD163 LILRB4 RET SFRP1 NELL1 PLTP CCL13 PCDH17 HCLS1 MERTK VNN2 SPP1 SNAP29 CA1 NT5C3A PDCD1LG2 MME VWC2 LGALS4 SPON1 RGMA ITGB1 LIFR EPHA1 NSFL1C WFDC12 UMOD CD84 TMPRSS15 PLA2G4A FOLR2 NELL2 DPP6 ITGB5 RABGAP1L HSPA1A CRADD HMBS LACTB2 THY1 CD300LF ADGRE5 CLEC4G TNFRSF1A SIRPB1 CDHR2 PDCD5 CRACR2A LBR CTSV TIA1 ENG RIGI PIK3IP1 CXADR MOG CXCL11 GPA33 FCRL6 IL19 MMP8 VEGFC BMP6 PRSS27 TYRO3 SCRN1 TGM2 SFTPA2 OXT APRT CDKN1A HSPG2 CDH17 NID2 CEP85 PRTN3 SPINK4 JAM2 ICAM1 FADD IGSF3 KRT18 NCS1 FXN SMPD1 LGMN CHI3L1 LBP F2R DNPH1 NUDT2 RARRES2 SPINT2 DSC2 PFKFB2 EFEMP1 PLAUR STIP1 TNFSF12 PARP1 TGFBI SPINK5 SORD SPARC CCL17 TARBP2 KYAT1 MARCO CCL2 CASP10 PPP1R12A SMAD1 NOTCH1 EREG IPCEF1 OSM CCL8 DAPP1 MSLN ITGB6 CPA1 PPIB ROR1 CD99 SSC4D SORT1 CST6 PTPN1 GUSB TXNDC5 GLB1 BTN3A2 PI3 SCARB2 STK24 EDAR TCL1A CALCOCO1 ULBP2 TBCC SRP14 RNASE3 KLRB1 LAT PM20D1 TNFSF11 VCAM1 PILRA HSPB1 TDRKH IL7R SCG2 CCN2 SNCG DBI KLB LAIR1 KYNU CLEC1B CA3 HAVCR1 LTA CORO1A ZBTB16 INPP1 RASSF2 B4GAT1 AXIN1 MPI PRDX3 CXCL16 DLL1 SIAE MAD1L1 TNFRSF19 TACC3 RGMB FKBP5 DNAJB1 TREML2 REG3A IL10RB TNFRSF4 CCN1 METAP1D FLT3LG STC1 CA13 SERPINB9 FXYD5 NTRK2 GFRA1 LAMP3 LEPR IL1R2 TNFRSF21 RELT LAG3 RRM2B REG4 TRAF2 NPDC1 PLXNA4 ICAM4 PON3 VWF GYS1 ST6GAL1 RBP2 CD40LG THBS4 PTGDS NRP2 IGF2R TEK SNX9 TNFRSF10C CXCL5 TBC1D17 CXCL9 ENO2 CA2 THPO ERBIN SIGLEC1 CCL4 TPP1 SCAMP3 RHOC GPC1 HBQ1 FCER2 SUSD1 COMT CD63 TBCB PSIP1 PNLIPRP2 LRP11 SEMA7A PEAR1 TREM2 CST3 LRRN1 LY9 CREG1 NECTIN2 STK11 SUMF2 KLRD1 EFNA4 CEACAM8 BANK1 MED18 PDGFA TRIAP1 CNPY4 STAMBP APP SEZ6L2 VEGFA GZMB PILRB PADI4 CCL28 SSC5D UBAC1 HAGH PMVK SNAP23 SOD2 YES1 KLK11 EGF ICAM3 RAB6A TNFSF14 PSRC1 KIFBP UXS1 CXCL10 SUGT1 PIK3AP1 TST B4GALT1 NCAM2 FCGR2B DAB2 IDUA LTBP2 TIE1 PLXNB3 NID1 PSMG3 DSG2 SEZ6L CCL5 IL16 PPCDC FCRL1 KIRREL2 PARK7 METAP2 IKBKG EPHB6 CDH1 CTRC PPME1 TMPRSS5 DPP4 PDLIM7 DFFA NCAM1 NAAA CBLIF PODXL2 PGLYRP1 CD69 IL36R CASP3 PCSK9 WASF1 DOK2 GP2 NPTXR MPHOSPH8 NMNAT1 TIMP3 TNFRSF13C FURIN CC2D1A EIF4G1 GGT1 PRCP NBL1 NCR1 GOLM2 SCARF2 IFNGR1 NPY F11R LTBR BTN2A1 CPXM1 IGFBP2 SDC4 RILP OMD BCR TIMP1 PDGFRA CLEC6A HEXIM1 LAT2 TNFRSF9 LY96 FABP5 PTPRF EGFR PRTFDC1 MMP9 TNFSF10 CCL18 FAP DCTN1 CSF1 PTPRS HBEGF IL4R GUCA2A TYMP TXLNA USP8 DIABLO MVK DNMBP GZMH MAP2K6 PDGFB FUT8 KLK8 PTPN6 SRPK2 CHMP1A REG1A SMPDL3A PLA2G10 COL6A3 MGLL SMOC2 SPON2 ICA1 ITGAV GGT5 CD6 FOLR3 NT5E PTPRM PLA2G1B SFTPD ADH4 TBC1D5 CNTNAP2 MANF TIMD4 TJAP1 TGFBR2 FKBP1B CPB1 IL1RN CD79B TFPI2 LSP1 COMP MAP4K5 PVALB TMSB10 LGALS8 FABP2 LILRB1 SCG3 NRCAM SPRY2 CLEC7A SERPINE1 VASN CLEC14A MFAP5 TAFA5 DBNL CCL27 TNFRSF8 CD99L2 ENPP2 P4HB IMPA1 MAP3K5 MPIG6B CXCL6 HNMT MMP3 PODXL RTBDN ITGB7 SPINT1 LY6D GRAP2 LRRC25 TRIM5 PTS TBC1D23 INHBC PRSS2 COLEC12 CASP8 SCLY DPP7 MAX TFF2 CIAPIN1 THBD ENPP7 PEBP1 PTPRN2 ANXA3 NECTIN4 S100A4 CEACAM1 CDKN2D NOS3 CTSZ GAS6 PROC PLXNB2 PVR MEGF9 MCAM ENTPD5 TBL1X GP6 MGMT TNFRSF10B PECAM1 TXNDC15 KLK1 STAT5B BIN2 GZMA CCS FOXO1 GAL PSMD9 MEGF10 CRELD2 FHIT TFF3 GOPC CNST IL15 TNFRSF13B LAMA4 SIRT2 SAMD9L MESD CTRB1 CPM DARS1 MITD1 FCRL2 SERPINB1 WWP2 VWA1 PXN NFATC1 MET LHPP NUB1 ITGB1BP2 MPO NOS1 TNFSF13B NCAN DAG1 CAPG SULT2A1 EPO CXCL13 GMPR CHAC2 TNFRSF11A CKAP4 PKLR CD2AP ESAM SERPINB6 TFRC HPCAL1 CCL7 SERPINB8 SELE KDR PRKAR1A CA5A CRTAM CD207 LCN2 CXCL8 HYOU1 MIF SEMA4D MSRA FGF19 SLAMF7 LAYN FIS1 KEL PRDX6 PRDX5 TNFRSF14 EPHB4 VASH1 LILRA2 TXNRD1 OLR1 VSIR ITGA6 GSTA1 VTA1 SEMA3F PLA2G15 IL6 MYOC PCDH1 IRAK4 BLVRB

Column: mmc7.xlsx-Table_S6-Unnamed_99
Genes (595): MS4A5 TNFRSF1A LTBR TNFRSF13C NADK EDAR LHPP B4GALNT3 ZDHHC14 TBC1D23 SUMF1 CD163L1 BTN3A2 ITGA6 LGMN ITGB2 MICA SIRT2 F2R EPHB6 GMPR IL16 KNG1 LRRC23 TNFRSF14 CDH5 SPINT1 VASN SLC26A1 TNFRSF21 FCRL5 GFI1B EFEMP1 CST3 SCRN1 FUT8 SPON1 CA1 NID1 ADAM17 NCF2 CDH23 GOLGB1 TFR2 SERPINA1 HNRNPM CA3 PODXL2 CC2D1A SLAMF7 PARK7 PI3 MMRN2 THAP3 OXT PMVK MVK SCAMP3 FCRL6 LY9 PARP11 ITGAE ADAMTS4 MMP28 C3orf62 TIE1 SELL GRK5 NECTIN4 PUS7L LILRA2 RNPEPL1 LAYN ROR1 PILRA ITGAX NECTIN2 ADGRE5 SCARB2 CENPP GLT8D2 TNFSF8 NFATC1 TXNDC5 MMP8 GLRX2 MAMSTR TRIM5 RP1 GUSB CRTAM RILP APOH TNXB CKAP4 PFKFB2 FCGR2A CTRB1 DDX39B CPB1 HGFAC ARHGEF3 LEPR CTRC TDRKH GLB1 MAVS WDCP MGLL UBE2L3 LDLRAD2 MRPL30 PSMG4 COMT MSH5 SIRPB1 UMOD ENPP7 WWP2 HSF2 HLA-DRB5 CLMP SLC44A4 ACKR1 SUSD2 CCDC97 TBCC TYK2 LSP1 ENPP2 RARRES2 ITIH4 GSE1 IARS1 MGAT5 SSC4D GAS6 ART3 DPEP1 DDO FABP5 PRKAR1B DECR1 TRPS1 GSTA1 BACH2 MFAP5 NRIP1 COL6A2 NSFL1C SERPINB6 IL1RN NRBF2 USP7 SIGLEC1 CCL17 DPP7 ACTG2 PEAR1 ANXA3 NCAN TGFBR3 KLK8 SLC39A8 CRADD FLT3 GNPTAB VPS11 AXIN1 LILRB4 CNPPD1 MED24 ACOXL LIFR ATXN2 NLRC5 RSPH14 LAMA4 SCG3 NELL1 ASB3 MSR1 HLA-B MCCC1 NXPE3 HLA-DQB1 SUFU LAIR1 NPRL3 METAP1D CSRNP1 ZBTB38 ST6GAL1 PAFAH1B2 SCARA5 STAB1 SLCO1B1 NCF4 CASP10 BRD3 PARD3B SEZ6L2 KSR2 COL6A3 IL15RA PIK3R2 KLRB1 MEP1B GCNT2 MOG STAG3 PRIMPOL CDKN1A SH2B3 ST8SIA2 B4GALT1 SELP SBNO2 SSBP3 SYN3 TYRO3 MRPL28 MS4A6A MEGF9 CHD4 TNFRSF4 TM6SF2 CCL5 PLXNA4 DEFA3 KLKB1 SESTD1 CLEC7A GRAP2 NFE2 TSPAN15 SLFN12L DCPS DPP6 HPCAL1 CPA1 CLDN15 HOOK2 SSC5D RETN PTBP1 CBL EREG CXCL5 NAAA NFIC REEP3 CELSR2 SFTPA2 HAGH ITGA2 PINX1 CHCHD4 MYOC ITFG1 BET1L PGAP6 FOXO1 LBP CRELD2 RRM2B SFTPD MPHOSPH8 CA5A PRTN3 KYAT1 POC1B PNLIPRP2 CLEC6A IL4R WFDC12 CD6 ITGB5 ADH4 PSRC1 SLFN14 SNX17 BTN1A1 MADD TFF2 MCAM PRTFDC1 SEZ6L ACKR2 CD79B GALNT2 IL10RB ENOSF1 HLA-DQA1 M6PR NPTXR SDC4 FGF21 CLEC4G EDEM3 ENTPD7 PCMT1 CHMP1A HYOU1 ASH1L PGA3 F12 KYNU CFAP251 RWDD1 IMPA1 TTLL12 LYSET HLA-A NRCAM PXYLP1 TGM2 ABCA6 CDH17 FUT6 CAPG PIK3AP1 GZMB FURIN COQ9 IPCEF1 TCHH VTN WNT2B FXYD5 TSPAN33 SHMT1 TTC21A APP FADD NLRP12 BACE2 SIAE TCF12 PLA2G15 GCDH SPRY2 IKZF1 IGF2R TNFRSF1B MS4A7 TSPAN14 RBKS FCRL1 NUDT2 MRC1 ABO STK4 SEC24D TXNRD1 BCL11A RASSF3 FCER2 SMPD1 PCSK6 SPPL3 FETUB ESAM IL18BP KLRD1 APOE SCO2 IL7R CHI3L1 MYRF PPCDC PGLYRP1 PRKAB1 KDELR2 LAMC1 GALT ZFPM1 RELT MICB AQP12B ZMIZ1 NINL MAD1L1 FKBP5 IL19 YLPM1 PDX1 DAPP1 TNFSF14 SCLY CDT1 CST6 MPO GRK6 CLEC1B BIN2 MLXIPL SFRP1 PRDX5 SCARF1 SERPINE2 PDCD5 ZBTB16 COLEC10 ASGR1 S100A3 SRRM3 CCS HEXIM1 EGF NBL1 PM20D1 HAVCR2 CTRB2 TNFRSF13B FUT2 MMP3 VWC2 SLC36A1 HLA-DRA PTPRN2 CCL18 CYB5A QSER1 CCL22 NUB1 TMPRSS5 HIBCH PTPRF NHLRC1 NBEAL1 CPS1 MGMT DPP4 MEGF10 DENND6A SAMD9L EPS15L1 COPZ1 MEF2C LRRC25 COLEC12 TACC3 SCD5 ZFPM2 MARCO HLA-DPB1 RHOF IL6R MMP9 PGAM2 ST3GAL4 PSCA TSBP1 INHBC TBC1D17 FDFT1 SPINK5 FAP THBD SRGN RBP5 PLAGL1 KLK11 BCKDHA TXNL4B CDC37L1 RHOBTB3 CD163 ABCB10 HBS1L ERAP2 FOLR3 SERPINB8 TNFSF12-TNFSF13 NCAM1 LILRB5 XPO7 GFRA1 KLK10 PICK1 CPXM1 SPARC GCKR PROCR PDCD1LG2 LTA HLA-G SEMA4D ITGA4 HLA-C SPINK4 CCL8 RAP1GAP2 CHPT1 ATP13A2 FPR3 DNPH1 GPA33 LY6D ALDH1A2 PXN SERPINE1 FUCA2 NCAM2 XPO5 PON1 MME TFPI PLCL2 SMPDL3A TUBD1 CD40 MAP4K5 BCO2 CD2AP LIPC GCSAML QDPR PLA2G4A PDGFRA TNFRSF10B ATAD3B TNFRSF9 BLVRB RASSF2 SORD CXCL6 PLXDC2 EPHA4 JMJD1C GSDMA SPPL2A ITM2B TP53BP1 PON3 IFNGR1 MSLN EIF4A3 PLXNB2 LPP TECR NBEAL2 PADI4 RUNX1 C1GALT1 HEATR1 C19orf33 HAVCR1 TREML2 HNF1A PROC CCL13 FHIT SUSD1 CHLSN RIGI FUT9 S100A9 PADI3 SUMF2 RGMA EPHB4 SOAT2 CREG1 HLA-DRB1 TCL1B TAOK3 UBAC1 NID2 LUC7L ATG5 PLAUR HABP2 NT5E C2 CD300LF ZNF521 GZMH GP6 TRIM58 ARHGAP30 CDK6 BANK1 CD36 CBFA2T3 HNMT SORT1 TNFRSF19 NPHS1 TJP2 F7 KIRREL3 USP8 HEMGN

Column: mmc8.xlsx-Table_S9-Table_S9_P-gain_matrix_for_rs12075_association_with_all-against-all_ratios_of_76_cytokines; mmc10.xlsx-Table_S9-Table_S9_P-gain_matrix_for_rs12075_association_with_all-against-all_ratios_of_76_cytokines_related_to_Figures_1-2
Genes (76): CCL5 IL13 CCL23 IL17A FLT3LG TNFSF13B CCL18 EPO IL18 CXCL14 LIF IFNL1 CCL11 SPP1 IL4 CCL13 CSF1 IL2 CCL26 IL17F CXCL11 CCL4 CXCL8 CCL3 IL5 CCL24 TNFSF11 TNFSF13 TNFSF14 IL1RN FASLG CXCL12 CXCL5 CD70 CCL7 CCL28 CCL27 CCL16 IL12B CCL15 IFNG CCL14 CCL19 EGF HGF IL19 CCL8 THPO GDF15 IL1A PDGFB CXCL10 CXCL13 IL20 CXCL3 PDGFA CCL17 TNF TNFSF10 TGFA IL7 IL34 TGFB1 CCL20 IL1B CCL25 CXCL6 OSM IL11 IL6 CD40LG CCL2 CSF3 XCL1 CXCL9 CXCL1
